Paper: PMC8704510
Source: Rummagene, which extracts columns of genes from supplementary tables. Genes are given as human symbols even where the study used another organism, and not in the table's order.

Column: pharmaceutics-13-02146.nxml--Surface_Marker
Caption: the TG method, and the resulting profiles were consistent with those expected for DPSCs (**Table 4**)  Flow cytometry data for α-MEM and DMEM/F12 cultured populationsα-MEMCD29CD90CD73CD106CD11b/cCD45CD31
Genes (6): PECAM1 ITGB1 PTPRC VCAM1 THY1 NT5E
